Paper: PMC3781103 (part 3 of 3)
Gene lists read by software from the paper's tables and supplementary files (Rummagene). Names were converted to human gene symbols, whatever the organism studied; row order is not kept.

Column: pone.0074993.s008.xlsx-231-GEO_DOWN-Unnamed_6
Genes (13): TSPAN1, CAMK2N1, GPRC5A, TNFSF10, AGR2, MUC1, SLC16A2, DUSP4, SCNN1A, GDF15, TMC5, TSPAN13, SPDEF

Column: pone.0074993.s009.xlsx-468-GEO_UP-Unnamed_6
Caption: found to be up and downregulated in comparison with the MDA-MB-468 data (Figure 5C, **Table S7**)  Overlap of deregulated genes in MDA-MB-468 TNBC vs. HER2+ in isogenic clones and two GEO datasets (GPL96 and GPL570). (XLSX)  Click here for additional data file
Genes (11): DSC3, VGLL1, ZIC1, TRIM2, KRT15, PGBD5, BCL11A, TM4SF1, NDRG2, PROM1, SERPINA3

Column: pone.0074993.s009.xlsx-468-GEO_DOWN-Unnamed_6
Genes (11): DKK1, DUSP5, KMO, ERBB2, FBP1, DUSP6, IER3, GDF15, CYB5A, CUEDC1, GPRC5A
